Gene lists read by software from the paper's tables and supplementary files (Rummagene). Names were converted to human gene symbols, whatever the organism studied; row order is not kept.

Genes (6): CCL2, GAPDH, HMOX1, IL1B, IL6, PTGS2
Column: MI2018-7834381.nxml--Gene
Caption: was normalized to GAPDH. The primer sequences used in this study are listed in **Table 1**  Primer sequence used in qRT-PCRIL-6iNOSCOX-2TNF-αHO-1MCP-1IL-1βGAPDH

Paper: PMC5911318
